Gene lists read by software from the paper's tables and supplementary files (Rummagene). Names were converted to human gene symbols, whatever the organism studied; row order is not kept.

Genes (5): CD19 CD44 CD93 CXCR4 PTPRC
Column: v1.xml-Table_I-Unnamed_0

Paper: PMC3208352
